Gene lists read by software from the paper's tables and supplementary files (Rummagene). Names were converted to human gene symbols, whatever the organism studied; row order is not kept.

Genes (5): NTRK1, ERBB4, CDK6, JAK2, SMO
Column: Data_Sheet_2.DOCX-1-AKT1
Caption: Click here for additional data file

Genes (5): CDKN2A, NTRK2, STK11, KDR, FGF19
Column: Data_Sheet_2.DOCX-1-ALK
Caption: Click here for additional data file

Genes (5): NTRK3, FGF3, TP53, CYP2C19, KIT
Column: Data_Sheet_2.DOCX-1-ARAF
Caption: Click here for additional data file

Genes (5): PDGFRA, TSC1, FGF4, KRAS, CYP2D6
Column: Data_Sheet_2.DOCX-1-ATM
Caption: Click here for additional data file

Genes (5): CYP3A4, PIK3CA, MAP2K1, FGFR1, TSC2
Column: Data_Sheet_2.DOCX-1-BIM
Caption: Click here for additional data file

Genes (5): FGFR2, UGT1A1, PTCH1, DDR2, MET
Column: Data_Sheet_2.DOCX-1-BRAF
Caption: Click here for additional data file

Paper: PMC8907662
